Paper: PMC13034449
Gene lists read by software from the paper's tables and supplementary files (Rummagene). Names were converted to human gene symbols, whatever the organism studied; row order is not kept.

Column: v1.xml-Table_2-Gene_ID
Genes (28): AXL MT-ND1 IGFBP3 MT-CO2 MT-ND2 SFRP4 SERPINE1 MT-ND6 ACTG2 MT-ATP6 MT-ND4 TGFBI MT-CO3 MAOB ARRDC4 IFITM3 MT-CO1 MT-ATP8 CEBPD GFAP MMP3 PROS1 MT-CYB MT-ND3 PODXL IFITM2 PRICKLE2 GPNMB

Column: v1.xml-Table_3-Gene_ID
Genes (22): MARCHF4 IL1R1 IGFBP3 DUSP10 GPM6B IFI44L CAV1 A2M ASB9 ICAM1 NOG CCN4 PLEKHS1 SCRG1 FST DCN ALCAM AXL SFRP4 GFAP MAOB SERPINE1

Column: v1.xml-Table_4-Gene_ID
Genes (11): MT-CO3 MT-ATP6 EBAG9 MT-ND2 MT-CYB MT-ND6 MT-ND3 MT-CO1 MT-CO2 MT-ND4 MT-ND1
